Gene lists read by software from the paper's tables and supplementary files (Rummagene). Names were converted to human gene symbols, whatever the organism studied; row order is not kept.

Genes (16): CCL14, CCL2, CHI3L1, CXCL9, DKK3, EGF, ESM1, FABP1, HAVCR1, HGF, IL18, IL9, LCN2, PENK, SPP1, UMOD
Column: 12882_2025_4040_MOESM1_ESM.docx-0-Biomarker

Paper: PMC11884078
